Gene lists read by software from the paper's tables and supplementary files (Rummagene). Names were converted to human gene symbols, whatever the organism studied; row order is not kept.

Genes (133): PANK2, HNRNPK, LANCL1, B4GALT1, SOAT2, CDH13, FURIN, LRPAP1, THBS1, SNX17, ABCA2, DNAJA1, ENPP1, SCARF2, ACKR4, MTTP, VMA22, LRP1, CNPY2, APOE, ACKR3, MPO, LPL, EMD, CES3, GHR, CRP, LRP8, LRP12, CETP, APBB1, SYT1, PLA2G3, CSF1, ABCG5, APOA2, MESD, ABCC8, ACKR2, PLA2G5, ABCG1, CLTC, ANGPTL3, LGALS3BP, AGTR1, PLA2G2A, SCARB2, PCSK9, STAB2, FGF21, NR1H4, HSPG2, ANXA2, OLR1, COLEC12, CSK, NGLY1, NCEH1, APOC3, APP, ENDOU, CXCL16, EHD1, SORL1, STAB1, CD36, ALG6, IL19, LRP2, ITGB3, SAMD1, FDFT1, CD163, IL6, SCARF1, VTN, FHL1, DGAT2, TMEM43, PSEN1, HMOX1, CCL2, CYP7A1, AP2A1, DYRK1B, LRP10, LDLR, SSC5D, ACAT1, ALB, ADIPOQ, AGER, ANKRA2, APBB3, ABCG8, SOAT1, KHSRP, LRP1B, PICALM, SYNE1, ITGAV, TTPA, SYNE2, PPP1R17, DMBT1, PLTP, SAR1B, ENPP2, MYLIP, LIPC, TREM2, LDLRAP1, PLA2G10, PRG4, VMA12, PLA2G2E, AP2M1, MSR1, SCARA3, CLU, APOA5, SCARB1, AGT, PLA2G7, EPHX2, DAB2, HSP90B1, DKK1, LRP6, MEGF10, APOB, VLDLR, LIPA
Column: MI-2025-6540537-s002.csv--Unnamed_1

Paper: PMC12767482
